Paper: PMC6352710 (part 11 of 14)
Source: Rummagene, which extracts columns of genes from supplementary tables. Genes are given as human symbols even where the study used another organism, and not in the table's order.

Column: mmc8.xlsx-Data_S7_Curated_geneset_list-Unnamed_112
Genes (101): RIPK1, YWHAB, FCGR3A, NDUFB10, ADI1, FKBP6, PSMD9, VIPR1, KAT2B, H4C8, CASP3, SYK, NOX3, ORC2, HSP90AA1, PSMA8, GART, CTSA, GIPR, CDK1, PEDS1-UBE2V1, HS3ST1, RASGRF2, OMD, GRM1, POLR2J2, LAT, CLDN7, PSMC3, CRLS1, PSMC6, RBM8A, PGLYRP3, OR13C2, PMCH, PIK3CB, LTBR, PPP2R5C, NSF, GPAM, PSMA3, MAPKAP1, ERBB3, WEE1, ADM, IL6, PSMA5, VPS25, GRIN2A, GALNT3, TCF7L2, CUL2, NRAS, MET, ROCK2, ZNF621, PARVB, RPS6KA3, RAE1, GCNT7, IFNG, SULT1A3, RPS29, SNRPF, FGF12, PROKR2, PSMB8, CDC16, PIK3R2, CABLES2, SNAPC4, EDEM2, CALM3, PTGS2, PTPRC, FGF4, FAAP24, P2RY11, ARHGAP44, ADCY9, SLC7A10, GABRA6, TFDP1, PCK2, OPRD1, ITGAE, CDC6, HNRNPM, RPS13, RPS11, FFAR3, MT-ND1, CUL5, CLDN2, HTR7, OR2M4, ABL2, KCNMB4, SRSF7, PIK3CA, GPD1L

Column: mmc8.xlsx-Data_S7_Curated_geneset_list-Unnamed_113
Genes (99): CUL3, OPRK1, OR2L2, PNOC, GHRL, NUP107, CACNA1A, NDUFS8, CNDP2, LBP, CSF2, SEMA7A, B3GAT3, PSMD1, TNFRSF1A, FGF13, FFAR2, LPIN1, CLDN1, SNRPB, MBD2, TRIB3, RAPGEF4, PPID, E2F4, HTR2A, SNRPG, NMS, HSPA2, SMAD2, ADORA1, RPS14, CCNB1, RPS12, SLC2A9, KCNMB3, RPS6KB2, PDPK1, C5AR2, ATP5F1B, PLCG1, NECTIN3, CALM1, TPP1, OGN, RNF182, KITLG, CASP9, MAPKAP1, IFNGR1, MYL12B, RNMT, RIPK2, GRIN2B, PIK3CB, ORC4, PSMD10, H2BC12, FGF19, H2AB2, COL4A2, IFNB1, AAAS, ZNF454, VIPR2, CYP4F11, MDC1, PCK1, CDC25A, ATP5MG, PSMA6, FBXW2, MSN, KIF18A, CNTN6, NTS, SMURF1, PPP2R5B, PAPSS1, PLA2G2C, IL6R, ADCY6, CACNG8, GABRB1, GJA10, H4C2, ARHGAP25, UGGT2, TK2, CTSA, HUS1, PIK3CD, IL22RA1, PSMA4, VAMP2, PSMC4, OR1G1, FGF7, PAK4

Column: mmc8.xlsx-Data_S7_Curated_geneset_list-Unnamed_114
Genes (94): GSK3B, H3C7, TRA2B, GNG13, OPRL1, CYBA, SHC3, CSF2RA, GNB4, UPF3B, TLN1, EPHA1, GRIN1, SEC31A, UBE3B, CALCA, BRPF3, RPS13, ITGA4, PSMD11, NDUFC1, GRIN2C, OR2Y1, PSMA5, BRAF, OR2K2, SMOC2, ATP6V0E1, PSMA7, CHST11, TPR, RPS15, FGF1, PSMD2, ITGA8, CHUK, CXCL1, MAPK12, PIK3CG, GAB1, RPS6KA5, CAPZA1, ALG13, ORC5, IL6ST, POMC, GALR3, AKT1S1, UQCRB, CACNB2, OR3A3, PAPSS2, MED4, CYP3A43, PSMC5, E2F3, ARHGEF1, CALM2, ELOVL5, PSMD10, LPCAT2, PPP2R1B, CCNE1, OR9A4, RAB11FIP4, SLC17A7, CALM1, H4C5, MYH9, GABRB2, P2RY10, IFNB1, PTAFR, PHKG1, DERL3, MICB, CLTA, RND1, ACSL6, RNGTT, PRODH, FBXL3, CD40LG, SKA2, SEH1L, SNRPD3, NTSR1, LGALS3, CLDN9, AP3B1, H2AJ, WNT1, PLA2G1B, CDC42

Column: mmc8.xlsx-Data_S7_Curated_geneset_list-Unnamed_115
Genes (95): DEFB132, NCAM2, KCNMB4, PIK3CA, PPP2CA, BMX, PDGFD, SNRPD3, U2AF1, FBXL5, HTR1F, PSMD3, TYMS, IFNAR1, PRKCSH, CACNB3, IL7, COX6A2, NDUFC2, SNRPB2, RAE1, H2BC11, CALCB, NTN4, NDUFA11, CUL4A, PC, PTPN1, MYLK3, CCNB2, PSMA6, KNL1, COL4A4, RORA, UBOX5, KYAT3, ITGA3, PIK3R1, PTCH2, GRIN2D, RPS6KA1, BANF1, GABRB3, CD40, RPS15A, TP53, VAMP8, MLST8, PLCB2, GLP1R, OPRM1, CRB3, SOD1, ARAF, CARD11, RPS6KA6, HSP90B1, SIN3B, PSMB1, CBLB, PAFAH1B1, OXT, CXCL2, ETNK2, MAPKAPK2, NUP43, SH3GL1, CALML6, FGFBP3, RAF1, PPBP, PIK3CG, NT5M, SNRPE, NR3C1, PSMD12, FASLG, ADM, MAPK8, OR7A17, MGAT4C, PSMD11, CLTB, CSF2RB, H4C13, CAPZA2, MYH10, RPS14, MRAS, PSMC6, TAAR1, PHKG2, OR1Q1, FGF23, SLC17A6

Column: mmc8.xlsx-Data_S7_Curated_geneset_list-Unnamed_116
Genes (92): NTN1, CALM2, GNA11, PRKCG, E2F2, TAF1C, VAV3, NCAM1, EPHA5, CXCL3, PUF60, OR5L2, GMNN, MED13L, CALM3, NDUFS1, ITGA2B, PSMA7, PSMD3, PSMD12, ALG1, GBF1, PTPN2, NRBP1, CLDN4, PSMA1, IL7R, GPC1, MAPKAPK3, NUP107, SLBP, RPS6KA2, H4C14, BANF1, PI4K2B, CD14, EPS15, ACAN, CALML6, EP300, SH3GL2, OXTR, SHC2, CSH1, TNFRSF10B, FGF2, GABRG2, CLN3, SMC3, P2RY4, ALG6, CCNH, BDH1, ADORA2A, CUL1, PRKCB, AVP, VAV1, IQGAP1, CBL, IFNAR2, PLCB3, PSMB2, PIK3R1, HTR2C, SNRPF, RPS16, PSMD1, H3C1, PSMD13, CCNE2, ADORA1, MYH11, NDUFB10, INCENP, PSMD4, FBXO6, SPTAN1, PIK3R2, OR13A1, GRIN2B, RPS15, ADCY4, MAPK3, ADM2, PCK1, CYP4F12, PPP2CB, CUL4B, KLRK1, GNAS, HRAS

Column: mmc8.xlsx-Data_S7_Curated_geneset_list-Unnamed_117
Genes (94): IFNAR1, TFDP1, ORAI1, CYBB, GNG2, WFS1, PIK3R2, PSME1, AP1S2, COX6B1, COX6A1, DNM1L, H3C4, SNRPG, PTPN6, LAMA1, PCM1, PSMB3, TAF1B, IKBKG, SMARCA5, IL21, LY86, RPS15A, GABRG3, KIFAP3, RPS17, PSMA2, SEC11C, NDUFS8, FGF21, PSMD2, CAMK4, SNAP23, ANAPC2, CD180, ADCY7, AGPAT5, PSMD13, NUP37, AVPR1A, UBA52, UGGT2, ORC1, EIF4E1B, IFNG, P2RY1, WNT7A, GNB1, MYL6, FBXO4, OR9A2, CD58, SULT1E1, ARHGEF6, GHR, REC8, HSPA8, IMPDH1, PCK2, PSMB1, GNA12, PLA2G4A, OR5K1, NRBF2, RPS6KA3, PROC, PPP2R1A, EXOC4, CLTC, APC2, FGF12, CCNT1, CALM3, PSMD4, BUB3, ATF4, IL18, SRSF5, NDUFV2, GUCY2D, EPHA7, GRP, SHC1, SLC44A2, TAAR8, PDE1A, OR2Y1, PIP5K1C, PDPK1, RXRA, PSMD5, HEBP1, OPRL1

Column: mmc8.xlsx-Data_S7_Curated_geneset_list-Unnamed_118
Genes (95): PROS1, PSMB2, EPHA3, HDAC1, WEE1, H2BC13, CD47, PDE8B, GNG8, PLCG2, ACP2, XBP1, OR10J1, KIF4B, H3C3, IKBKE, SLC38A2, P2RY2, AP1M1, GABRR1, TJP1, PSMD5, GSK3B, RRAS, HSPA1A, HRAS, GIPR, SSB, TRIM32, AVPR1B, KIF2A, OR5H6, PLCB2, SLC44A1, RANBP2, TNFRSF10C, CSK, FBP2, PSMA3, OR2A14, SNRNP70, SLC39A10, KCNK18, NAPA, PSMF1, NDUFC1, GRPR, PIK3R1, NDUFB6, UQCRH, GNB2, CHST15, SOS1, GAL, PSME2, IL18RAP, CCNT2, CLDN3, ITGA7, BAD, FKBP6, IRS1, NEGR1, CAMK4, PCNA, IL20RB, RPS16, GNA15, INPPL1, ELOVL1, CASP9, STT3A, EXOSC5, ACER3, PPP2R1B, TAF1A, ORC2, DEFB103A, PSMD7, ITGB3, MYO10, TAAR1, IMPDH2, GALNT8, RPS18, CXCL1, PSMD3, PCOLCE2, SOD2, PSME1, IKBKG, SULT1A2, FANCL, CPSF7, ERBB4

Column: mmc8.xlsx-Data_S7_Curated_geneset_list-Unnamed_119
Genes (93): CDT1, LPIN3, AP1S2, PSMB4, CCN1, PSMA4, CACNG2, WNT7B, SSRP1, SLC24A3, PLCB3, CTDP1, BTRC, ZNF354C, NUP85, RGMB, SNRNP70, RPS19, IL2RA, SHC1, GNB3, OR8B8, ANAPC4, NUP107, PCNT, PIK3R5, CHRNA9, CD151, NCAM1, GABRR2, AKT1S1, ZNF274, PSMB3, H3C6, RXFP3, PSMD4, CLDN11, NDUFC2, RAB3B, CCNH, PPP2R5D, IFNAR2, ATP5F1C, UQCRFS1, MAPK9, SRC, POLR3H, EPHA2, EIF5A2, CCNE2, TFRC, RPS17, SULT1A1, SPC25, FOXO1, CACNA1A, H2BC12, PPY, PIK3R2, ITGA5, PSMD8, CDK1, GCNT1, HCN1, RNASEL, IRAK1, GPR132, CASP9, AKAP5, OR6B1, PFKFB1, GNAI1, MBL2, TNF, LIG1, CBL, PCBP1, OR6F1, ZBTB17, P2RY6, SIRT6, ADORA2A, TAAR5, PSME2, PI4K2A, ITGB4, HTR2B, CXCL9, LIPE, NDUFS4, PLG, KLC3, GAA

Column: mmc8.xlsx-Data_S7_Curated_geneset_list-Unnamed_120
Genes (91): ANK1, CCN6, TAAR2, PSMB4, VASP, OR10A3, MAPK10, PSMA5, TICAM1, MICA, FOXO3, H3C11, PRKACB, NR4A1, PSEN1, NTRK2, GTF3C5, PLCB4, MYH14, ANAPC5, OR9A2, IRAK2, MAGI2, PLA2G7, ART1, CCNT1, MKNK2, PLCB3, NDUFB7, PSMD6, POLR2J3, MKNK1, FGF23, RPS27A, CD4, PRKACA, RPS20, PFKFB2, PSMD5, SLC12A5, IL17RA, RUVBL1, RNF4, GNA14, RPS18, ACTB, MUC13, PSMD9, GNAI2, PDYN, PSMD7, SULT1A3, OR2M5, H2BC9, GRIN1, TNFRSF1A, SUPT4H1, AVPR2, ACP5, PPIL1, DPM2, AP1M1, LMNA, NCK1, CDC7, AKT1S1, OPRM1, NDUFS1, PLEK, ETNK1, TIMM10B, IL22RA1, PSMB5, SLC24A2, GNG3, KCNA1, SMURF2, UQCRC2, SNRPA, SLC25A1, NUP214, SH3GL2, CDK6, TAOK1, OR2F2, AMACR, BRAF, EPHA4, CBLB, P2RY11, ANXA1

Column: mmc8.xlsx-Data_S7_Curated_geneset_list-Unnamed_121
Genes (91): ORC4, PSMA6, H2BC11, AAAS, SMPD3, CDH1, RAP1GAP2, NMT2, LMNB1, BAX, PSMD8, ADORA2B, SNRPA1, GTF3C4, HNF4A, SF3B6, SPCS2, PIK3R3, UBE2U, IL20RA, GLP2R, VIT, SLC39A6, GRIN2A, H3C8, NDUFV1, HIP1R, SEMA4G, EIF4E2, PLD3, RAD21, WNT8A, PSMB5, GNG13, CD247, H2BC17, POLR1A, GNAI3, NAGA, CDC45, TP53, RPS19, SUPT5H, OR11A1, SULT1C2, TIMM13, HCRT, PLCB4, ANAPC7, GH1, PSMB6, IRF1, SMAP1, CDC6, ANK3, UGGT1, GHRL, TJP1, RNF6, PRKCA, CALR, SDC3, KCNA2, G6PC2, GNG4, SMARCD3, PSMD10, CBL, STAT3, EXTL1, CDC23, PMCH, RPS21, NCK2, CD46, GALR2, PFKFB3, PIK3CG, PRKACB, NUP107, OR2A14, BCL10, WNT3A, NEO1, NDUFV2, ITGB5, UQCRC1, OR8D2, PDGFRB, SERPINF2, CACNG3

Column: mmc8.xlsx-Data_S7_Curated_geneset_list-Unnamed_122
Genes (89): CCNB2, PSMA7, IRS4, GNG13, BTRC, NCR3, HGS, RPS27A, CALM1, BCAR1, TRIM24, MKNK2, ANAPC11, RANBP2, GNG8, SLC16A1, RAB11FIP2, CDC20, SMPD4, H3C12, IL2, NAGLU, NDUFB6, RPS20, SMC3, PRKCB, CENPP, ARAF, MAP2K2, PSMB6, CBLB, SRSF4, ERBB2, NUP155, COX7B2, SNRPB, TSC2, KCNA3, GRB2, PFKFB4, MAPK1, SHC4, OR1L8, WNT8B, NDUFB8, POLR3B, RPS23, PSMD11, OR6B1, GTF3C3, LIF, PSMD7, PABPN1, PPP3CB, OR4C16, CD4, IRF2, CLDN7, CTLA4, SREBF1, GNG5, TAF1, PRKACG, OR10H3, HCRTR1, TRAF2, MEF2A, ADCY5, OPRD1, GNG2, TIMM10, C1GALT1, HNF4G, TAB2, NRAS, PENK, PITPNB, ABCA12, PSMD9, GNAQ, PIP4K2B, SULT2B1, SRC, NUS1, CCL28, PSMB7, SLC4A5, MCM8, SYVN1

Column: mmc8.xlsx-Data_S7_Curated_geneset_list-Unnamed_123
Genes (88): GINS2, CTSB, TGFBR3, PSMB8, SF3A2, CXCR5, PTEN, MAD2L1, WNT2, PSMD12, ZNF546, RPS24, CRPPA, NRCAM, OR4C11, GH2, GNAS, NTRK1, CDK7, MEF2C, TIMM9, NUP93, ITGB6, OPRK1, CLDN4, WASF2, CHMP7, MED4, CASP3, CD8B, MECOM, POLR1C, PSMB1, NDUFS4, H3C10, MAN1C1, HCRTR2, FGFR2, CACNA2D3, CALM2, H2BC14, GUCY1B1, IRF3, SP100, CBL, PSMD10, KHSRP, PF4, OR2F2, BSG, RANBP2, CD244, SNRPB2, APBB1IP, GCK, IL6R, TRIP10, PSMB7, SULT2A1, PSMD8, GNG7, RNF123, NDUFB3, FGF18, KDSR, CUL1, AVP, OR10G3, RANGAP1, VAC14, SREBF2, SRSF3, TAF4, NMUR2, KCNA4, RPS21, PFKL, FES, REC8, CDK1, NDUFS6, PRKAR1A, ERBB3, OR1N2, CD19, PSME4, CDC25A, PIK3CA

Column: mmc8.xlsx-Data_S7_Curated_geneset_list-Unnamed_124
Genes (82): RPS23, PRKAR1B, CHMP4C, SNRPD1, MAD2L2, ARHGAP35, DOCK1, RHAG, REST, NDUFB9, PHLPP1, RPA1, CTSD, CALM3, PKLR, PPBP, PLK1, PTPRM, PFKM, GALNT4, CCL27, PSMB9, MAX, PPP3CB, DOLPP1, S1PR5, ELOVL4, MYH7B, OR10G2, ADORA2B, CD28, GNG10, PSMB8, KCNA5, MBTPS1, NRTN, CCNA2, PPP3CA, GABRA5, UBE2O, CHRNA7, FGF17, PSMD11, PRKCG, H2BC15, NOS2, TAF4B, PSMF1, PRKD1, STAT1, KDR, LCLAT1, RPS25, CHRD, GCKR, NDUFB1, ZFP69, NUP58, NDUFB7, STK4, PSMB2, H3C2, GUCA1C, MEFV, PYY, TBXAS1, IRF4, PSMD13, BRAF, GNB1, PSMD9, LIFR, PIK3R3, CDC25C, WNT3, TAAR6, PPP1R3B, AVPR1A, SEH1L, OR1N1, PIK3R1, TIMM8B

Column: mmc8.xlsx-Data_S7_Curated_geneset_list-Unnamed_125
Genes (85): UBE2G2, CERS6, SMC1A, MCM2, ACKR3, PSMB10, CDC27, UQCRB, STAT2, MAPK1, POLA1, GUCY2C, SNRPD2, IRF5, CLDN3, CDK5, PIK3R3, BLMH, RPS24, WAS, POM121, GABRA6, CRLF2, PSMD10, ITGB7, PAK1, SLC9A1, HRH1, STK3, SEC11C, GNB2, ORC5, PPIA, SLC5A7, SLC17A5, BAX, FOXA2, NDUFS5, AVPR1B, KIF2B, FBXW11, KIT, CD79A, THOC2, NEDD4, PSMF1, ZNF517, PFKP, D2HGDH, PIK3R2, PSMD12, PSMB3, TPMT, OR1E1, TAF5, NDUFB2, CCL8, WNT5A, PMCH, IL18R1, CCNA1, GRIP2, GNG11, PRKAR2A, RPS26, GFER, OR10H2, HCLS1, COPB2, CREB1, MAP3K1, KL, PSMB9, GALNT16, NOS3, KCNA6, PSME1, RPA2, NDUFV1, PPP3CA, CTSH, UBA52, SULT2A1, GPCPD1, DGKK

Column: mmc8.xlsx-Data_S7_Curated_geneset_list-Unnamed_126
Genes (85): NUP155, IRF6, PSMB4, RPS25, SNRPC, GNGT1, ITPR1, KCNA7, SF3B5, ATP2C1, DIAPH3, CTSK, NUP153, CXCL16, MAPK8IP1, RGS3, PIK3CA, ENTPD4, WNT6, FGFR4, PLCB2, TRIM32, PRKAR2B, ATP6V0D1, ITGAV, GNG12, FOXA3, PNOC, PGAM1, HDAC1, NDUFB8, MCM3, MAP2K1, ZNF530, PREX1, PJA1, CALML6, POLD1, GGCX, HRH2, GNB3, SNRPD3, PAK2, PSMD11, CAMK4, CACNA1D, RPA3, CDK1, OR10H1, CRH, PSMD13, SLC28A3, MYD88, ITGA6, OR1E2, PGLYRP4, PSAP, ST8SIA4, TAF6, NDUFS2, OR1L8, UBR2, MUC3B, IFNK, SRGN, CCNB1, LPCAT4, TNFSF4, SOCS4, PSMB10, CD79B, TPR, VIM, CDK4, YWHAB, POLR2J3, MED22, RPS27, PSMC1, VPS4B, AVPR2, PSME2, UCP1, H3C7, PRKCD

Column: mmc8.xlsx-Data_S7_Curated_geneset_list-Unnamed_127
Genes (84): NDUFS6, NUP93, KLC4, MUC17, FGFR2, CCND2, SPTBN5, CTNNB1, CAMK2A, ADA2, UGDH, PRKCE, GNG3, PSMC2, GIT2, AMOTL1, RXFP1, GNGT2, PSMD12, P2RY13, UCP2, SNRPE, ITGB1, PPIE, GABRA3, NDUFB4, PLA2G4F, OR7C2, NDUFA10, TNFRSF4, PSME1, POLD2, TBL1X, COX6A2, RAE1, RNF25, PIK3CB, IRF7, RPN1, HNF4A, CRHR2, OR1D4, CD40LG, PIK3CA, CTSL, PSMD6, KCNA10, INPP5E, NTRK3, CNOT6, GAB2, GRIN2C, ATF1, RBPJ, KLF4, YWHAB, HDAC2, SLC17A7, FZR1, SPRY2, SLC39A8, MOS, TAF9, FYN, RPS27A, ICOSLG, VAV1, PSMC1, PLCB3, RPS27, PGAM2, SEC24C, PRKCA, RPS26, OR1N2, MCCC1, HTR1A, CNTN2, RHOA, MCM4, SLC39A1, B4GALT1, MAPKAPK3, PKM

Column: mmc8.xlsx-Data_S7_Curated_geneset_list-Unnamed_128
Genes (83): CAMK2B, RAP1A, PGD, PPP2CB, CREB5, PRKCH, NUP58, POLE, ARHGAP10, IRS1, OR1D5, DNM1, GNRH1, SRSF2, AP3M1, GLRA1, GUCY1A1, PSME2, TEAD1, EIF2AK3, ADORA3, AKT3, UCP3, SNRPF, GALC, NFKB2, EPHA6, RAB3A, TAF10, LSM2, OR7A5, EVL, PSMC3, CACNA1E, PSMD13, MAPKAP1, TRIP12, GABRA4, FAS, PIK3CB, CXCR4, ITPR2, HTR1B, CD40LG, ZNF445, CCND3, PRKCD, CLDN14, PSMB5, TYK2, ZNF207, NDUFB9, PHF5A, PLCB4, CD40, IL6ST, RPN2, CTSV, FGF19, MCM5, PRKCB, NDUFS3, FZD3, WASF1, GNG2, GNG4, NPS, KCNB1, ASAH2, PSMC2, UBR4, OR1N1, CCNH, B3GALNT2, UGP2, CX3CR1, RPS28, RPS27A, HNF4G, RPS27, SLC13A3, CABLES1, PUM1

Column: mmc8.xlsx-Data_S7_Curated_geneset_list-Unnamed_129
Genes (81): PFN1, DGKK, PRKCE, SPC25, PRKCD, AVPR1A, SUMF2, PMCH, UBE2F, KCNC1, SRSF9, MCM6, MAPT, TEAD4, GNG5, CCL3L3, RPS29, HTR1D, GRIN2D, SEC61G, OR7C1, CXCR2, PIK3CD, AR, GUK1, PSME1, ELMO1, VAV2, OR52B4, RPS27A, PSMB6, SPHK2, SPRY1, CAMK2D, DNAJC6, ONECUT1, GOSR2, PGK1, NDUFS5, SLC30A5, RLN2, PSMC3, CALM1, POMC, DTX3L, NLRP3, NTN3, ISG20, NDUFB5, GALNT11, NFKBIA, FGFR3, NDUFAB1, CLDN9, CNTNAP1, KIF3B, PRKCQ, SRSF1, UQCRB, GNRH2, SNRPB, RPL3, CLIP1, PPP2CA, CASP3, ITGB3, SNRPG, UBA52, OR1A1, KIT, PSMC4, COX6A1, CCNB3, UGT2B4, DPM1, PABPC1, POLE2, GLRA2, CCNE1, RAF1, TAF11

Column: mmc8.xlsx-Data_S7_Curated_geneset_list-Unnamed_130
Genes (75): KIF23, SLC26A6, TAOK1, CASP6, CRH, PSMB7, SEC24D, PRKCE, NCALD, NFKBIB, PRKCG, JUNB, GNG12, UBA7, PPBP, TAF12, RASGRF1, PSME2, BTLA, CCNH, KCNC2, PSMC4, ST6GALNAC4, TENM1, PRPF4, RPL3L, SUPT5H, UGT2B7, UQCRH, PPP2R2C, LDLRAP1, GABRA1, GNG7, PSMD6, JAK1, OR52I2, BDKRB1, GUCY2F, RPS28, PSMC5, MCM7, EDEM1, H2AC13, PFN2, CHRM5, PGM1, GNG8, ANAPC13, HRAS, AGPAT3, UQCRC1, GLRB, GNG2, PDGFRB, GNRHR, RAP1B, PPP2R1A, MAN2A2, RB1, HTR1E, PARK7, SHC2, PIKFYVE, TEAD3, OR5F1, PSEN2, MKRN1, SEC13, ERCC6L, SGMS1, SPP1, CALM2, CD40, NDUFS2, IL7

Column: mmc8.xlsx-Data_S7_Curated_geneset_list-Unnamed_131
Genes (77): P2RX7, OR51E1, PPP3CB, CAMKK1, BDKRB2, CASP7, PRKCG, PKMYT1, GALNT17, HTR1F, RASGRF2, GNG10, HES1, PHKA1, FASLG, GLG1, RAC1, HERPUD1, ADAMTS15, ZNF773, SLC1A1, CACNA1B, EDA, WWTR1, PITPNA, POLD4, TAF13, RPL4, OR4F3, ADK, CCR10, GNAS, CTSO, MDM2, SRSF11, UGT2B10, FBXO2, PSMB8, PSMC5, AGPAT4, GSK3B, SPDL1, CENPK, TPR, STAM2, NDUFB4, POM121, AVP, H3C13, CALM3, DOCK4, G6PC1, TXNRD1, ITGB4, CYC1, CTNNA3, PRKCI, KIF4A, UQCRC2, RPS29, RET, UBE2E1, ANAPC1, TBL1X, CXCR1, LTB4R2, UQCRFS1, COQ2, PSMC6, PPY, CRHR2, OR5AP2, COL1A1, JAK2, KCNC3, AVPR1B, CASP3

Column: mmc8.xlsx-Data_S7_Curated_geneset_list-Unnamed_132
Genes (74): RPL5, ACTN2, SIN3A, PRKCH, RAN, PSEN1, ITPA, CXCL14, NOS2, SLC25A20, GABRA2, JAK3, CCL28, UQCRFS1, SLC1A2, CDC26, HERC4, PPP1CC, SAA1, ZKSCAN4, PSMD1, PPP3CA, GNB1, DEFB107B, CDH15, SMURF2, FGFR3, COL1A2, CCNE2, A4GNT, PHKA2, UGT2B17, PSENEN, UBE2N, SPCS2, CTSS, CASP8, GPR4, GNG11, OR10A5, HTR2A, AVPR1A, CHPT1, MNAT1, EIF3K, ADORA3, SREBF1, NMUR2, RAD21, TBP, GPR37, U2AF1, CAMK4, PSMC6, H2AC18, GHR, ITGB5, NUP153, EFTUD2, UQCRC2, PPP2R1B, CCR5, PLCG1, BMP7, NDUFS3, MFN2, EPB41L2, PSMB9, OR4E2, HSP90AA1, FYN, CACNG8, KCNC4, OR10H4

Column: mmc8.xlsx-Data_S7_Curated_geneset_list-Unnamed_133
Genes (73): VEGFA, GORASP1, TCEA1, CHRNA6, GGCT, KCND1, TLN2, ROCK2, CDC42, PHKB, KPNA1, DEFB104B, PNPLA2, CACNA1H, GNB4, SLC6A3, RANBP2, IRS1, MAPK1, HACL1, AVPR1B, WWP2, CLDN14, PLXNA1, PRKCQ, SLBP, RBX1, RANBP1, SNRNP40, PSMD1, PRKCZ, EPB41L1, CCL2, PIK3CG, DOCK1, UQCRH, GNGT1, B3GAT2, UQCRC1, HSP90AB1, SUMO1, PSMB10, GNG12, GNB2, TATDN2, ELOVL6, OR2AG1, CXADR, CYSLTR2, PIAS2, OR8D1, XCR1, PIGW, HTR2B, HRH2, CACNA1C, ZWILCH, NDUFA9, ST6GAL1, RPL6, IFNL3, LIN52, NDUFB5, PSMD2, PRKCD, SLC1A3, MTOR, CASP9, OR52B4, POLR1C, IL1A, H2AC17, OR4D1

Column: mmc8.xlsx-Data_S7_Curated_geneset_list-Unnamed_134
Genes (72): URAD, CYC1, SLC5A7, PHKG1, NUP37, OR4C46, KPNB1, PRKCZ, TBL1XR1, CCL3, DEFB106B, CEP192, VCAM1, DDX23, OR2W1, SPON1, NDUFA7, SIN3A, FGFR1, RANGAP1, ITGB6, PDGFC, CUL7, EPB41, MAPK3, L2HGDH, CACNA1G, RICTOR, IFNL1, CYBA, UBE2C, RPL7, GNB3, SLC44A2, HCK, EDAR, ADRA1D, TRPC7, PRKCA, CCL28, PTGDR, PSMD2, VAV3, LDLRAP1, OR52I2, SMAD2, PLXNA2, STK24, GNGT2, ACSS1, PSD3, RANBP2, NOS1, NLGN4X, SLC4A3, LRRK2, IAPP, NKD1, PIK3CG, ST3GAL1, AKT1S1, KCND2, CENPH, PSMC1, NPBWR1, ELOC, CHRFAM7A, PSMF1, HTR2C, PSMD3, SNRPD1, CCL5

Column: mmc8.xlsx-Data_S7_Curated_geneset_list-Unnamed_135
Genes (71): CCL3L1, RPL7A, PSMD4, KPNA2, CYBB, GABBR1, SMAD3, CDC26, GNG8, H2AC4, RANGAP1, SKP1, SLC1A4, NDUFB3, CPSF7, IRS2, MAPK7, LPCAT1, NUP155, OR2T1, CDK1, GNG3, FZD10, HTR4, PIK3R1, FGF14, PARD3, TRIM25, CLDN9, PRKCD, IRS4, COX11, KCND3, B3GALT1, RBPJ, ELOB, PHKG2, PTEN, MYLK2, NPBWR2, PSMC2, PIK3R6, ASAP3, HAUS2, MAPK1, PLXNB1, POLE4, OR51E1, RB1, PTAFR, PDHX, IL24, GP1BA, TIAM2, CASP10, CACNA1I, PSMD3, SUMF1, NMUR2, FYB1, PIP5K1A, DEFB105B, SOCS4, VCL, CXCL8, OR4C6, CYP4F2, RPS6KA1, ST3GAL2, MSTN, NDUFA8

Column: mmc8.xlsx-Data_S7_Curated_geneset_list-Unnamed_136
Genes (69): DYNLL1, RPS6KA5, ELOVL7, SUCLG2, PICK1, HTR5A, COX15, SMAD4, RAC2, SLC1A5, UQCR11, GNPNAT1, PLXNB3, FGF17, PSMD6, SKP2, CACNA1F, SPOCK2, HSPA6, ADRA1B, FZD5, RPS6KA2, CLCA2, ELOA, OR10A5, NUP37, ATF4, RPL8, PYY, NAT1, FYN, CYLD, PLA2G2D, MAPK8, NUP93, PRKCE, GPAM, KPNA3, MAPK3, INS, MYBL2, PTGER1, PIK3CA, APOBEC3G, GNG4, RRM1, NDUFB1, KCNF1, MUC16, RFC2, CXCR3, SH2D1A, NUP85, ITGB7, BUB1, PIK3R1, PKLR, ADRA1D, PSMC3, HERC3, OR2H1, PSMD5, CCL4, PSMD4, CDCA8, SHC3, PCBP2, GP1BB, CNTF

Column: mmc8.xlsx-Data_S7_Curated_geneset_list-Unnamed_137
Genes (68): NDUFA6, MAPK11, RNF144B, H2AC6, NUP214, GNG5, GP5, GBA2, NUP85, ST3GAL3, RPS6KA3, SUCLG1, PPP2CA, RPS27A, AKAP5, HTR6, TREM2, PSMC4, CACNA1S, DLG4, CNTFR, DHX38, FGF16, PRKCH, GNG12, AP2A1, RAB5C, PKM, LRP2, GBA1, ADRA1B, SMAD7, PIK3CB, ADRA1A, KPNA4, BIRC6, OR1L3, KCNG1, MAPKAPK2, PAPSS2, OR4S2, TRADD, PSMD5, MED25, REG4, SLC1A6, CCL5, MYC, OR2AG1, PTGFR, VEGFA, ACKR3, TAB1, TFAM, RFC3, BUB1B, NKD2, RPL9, CDC6, NUP107, PRLHR, PIK3R2, POLR3D, PIP5K1B, WASL, FAM153A, INSM1, IRAK4

Column: mmc8.xlsx-Data_S7_Curated_geneset_list-Unnamed_138
Genes (64): SLC1A7, RASGRP2, PSMC5, DAB2, CD55, ST6GALNAC5, GP9, ERCC8, SPCS1, MEN1, OR1L1, PSMD7, TBPL2, NUP214, TCF7L1, ADRA1A, PTGER3, PLXNA3, RRM2, CDC25A, RIPK1, SUCLA2, FGF10, GNG7, ITGAV, ADCY4, RASGRP3, PPP2CB, ADRA1D, AAAS, UPF3B, VEGFC, FOS, PAPSS1, MAPK13, NDUFV3, RFC4, GC, H2AC16, CCL7, H2AC19, GBA3, NUP54, ATM, KCNH1, NUP58, ADRA2A, NCOA3, KPNA5, PDX1, GNB4, PRKCQ, SLIT2, PIM1, RRAS, GABBR2, UTS2R, PROS1, CALML6, HTR7, HERC5, CDK1, RPL10, OR6B2

Column: mmc8.xlsx-Data_S7_Curated_geneset_list-Unnamed_139
Genes (59): TNFSF10, RPL11, UBE2Z, H2AC14, SERPINC1, TNNC1, SLC1A1, NR3C2, NT5C3A, NPS, GNG10, IFNL2, OR6B3, HCAR2, PIK3R6, PSMD8, CUL2, NDUFB2, SMURF2, MAP2K1, RUVBL1, KCNH2, PCYT2, TNFSF13B, MAPK1, CHPF2, TLR7, GHR, C1GALT1C1, AP2A2, PABPN1, NEK2, SLC2A1, ANKRD1, NPW, PSMC6, UPF3A, ANGPT1, KRAS, ITGB1, CENPQ, CCL11, MID1, OR5D18, CYP7B1, ITGB8, POM121, RFC5, U2AF1, PSAP, ENAH, SLC16A3, ELOVL3, OR1J2, ANAPC13, TAOK2, AAAS, CXCL16, ITGA1

Column: mmc8.xlsx-Data_S7_Curated_geneset_list-Unnamed_140
Genes (60): ADCY4, PLCD4, AP1B1, ZNF506, PSMD9, PPP2CA, EP300, GNG11, SF3A2, GPR17, COX6B2, NPM1, RGS2, SCN3B, PSMD1, HRAS, TRPC7, GRB2, FFAR4, FUT9, HRH4, CAMK2A, ANGPT2, RBM8A, RPS6KA6, MAP2K2, SLC2A2, GK, ITGAX, PPARD, MED10, FSHB, ECSIT, TIMM21, PDGFC, OR5L1, ADRA1B, COX7A2L, PEDS1-UBE2V1, GSTO1, MAPK3, GNAL, MTMR14, VEGFB, RPA1, ITGA2, ADRA2B, MUC5B, PIK3CD, UBA52, MPIG6B, SLC1A2, KCNJ1, CCL16, H2BC1, RPL12, PPP2R1A, PDE8B, FADD, RCHY1

Column: mmc8.xlsx-Data_S7_Curated_geneset_list-Unnamed_141
Genes (60): PPP3CB, XPO1, MUC19, NUMA1, PSMD10, COX5A, TNFRSF10B, SEH1L, TLR8, FGF11, ITPR1, SLC25A4, RPA2, ITGA2B, PLA2G2F, MAP2K5, GPBAR1, SLC1A3, SMURF1, GNG12, KCNJ2, RPL13, GPR18, PPP2R1B, INPP5J, PTK2, TRIM21, RXFP4, CAMK2B, POLR3GL, GNB4, GBP7, VAV2, GNGT1, SLC2A3, TEAD2, GNB1, ADRA1A, COX4I2, NUP153, LIF, BDKRB1, PSMD2, OR5D14, KIF4B, VEGFA, PRKCQ, PPP3R2, CCL17, AP2B1, WSB1, LPAR3, P2RX2, CHMP3, THBS3, CCR3, H2AC15, UBTF, PXN, PPP2CB

Column: mmc8.xlsx-Data_S7_Curated_geneset_list-Unnamed_142
Genes (59): PDIA3, ADRA2A, CFLAR, MPO, NDUFA10, GH1, NELFA, GNGT2, SMC1A, GBP6, GRB2, ELOC, BDKRB2, CERK, PPP2R2A, ITGB2, FGF12, PTPN1, MAPK1, PSMD10, VEGFC, OR8U1, CAMK2D, MAPK7, DGAT2, PIK3C3, VPS37A, GNGT1, ADRB1, ITGA5, PPP2R1A, LCK, PSMD3, CCR4, PSEN1, OPN1LW, KIF26A, SKP1, ATP5MF, KCNJ3, CCL19, SLC2A4, GHRHR, TP53, RPA3, ITPKA, RPL15, SLC1A6, LPAR4, QRFP, IL1B, ORC1, CACNG8, NT5E, ALG10, PAK5, MIS12, GLA, PSMD11

Column: mmc8.xlsx-Data_S7_Curated_geneset_list-Unnamed_143
Genes (59): RPL17, SLCO4A1, SLC2A5, SF3B5, MCEE, VEGFB, GLB1, DCTN1, UNC5A, SLC1A7, FBXO2, ITGA9, GH2, RGR, ADRB2, PPP2R1B, EGFR, RPS27, MOGS, SNCA, SEH1L, WNT10A, MAP2K1, MYC, PSMD4, LPIN3, CCND1, LYN, PTAFR, CCL20, PPP2R5A, PPP5C, ORC2, SLC25A6, CXCR6, ELOB, PSEN2, ADORA2A, SRP9, FGF20, PIN1, APP, PSMD11, OR51B5, NPR2, PPP3CA, CENPM, KCNJ4, ZNF143, PSMD12, OR6B3, OR6C6, SAA1, MCHR1, MAPK3, NDUFAB1, RAC1, B3GNT3, GRB7

Column: mmc8.xlsx-Data_S7_Curated_geneset_list-Unnamed_144
Genes (57): OR4B1, RPS27A, PPP2R5B, CCL21, NOTCH2, ASAH2B, IL2RG, PSMD13, PDGFA, MAP2K1, FBXW8, APLP1, PGM2, PPP2R5A, CCR9, PARP2, PPP3CC, NDUFA9, PLCG2, TPP2, ALG5, TNFRSF21, BMF, RPL18, ORC4, CCR5, RTN4, GPER1, KCNJ5, SLBP, MAP3K3, ITGAV, NPR1, SRP14, SLCO3A1, ADRB3, PFN4, IFNW1, MAPT, CXCL8, RGS1, GHSR, PSMD5, OR10AG1, XCL1, GRB14, AP1G1, NUP37, VKORC1, RAE1, FGF13, ADRA2B, RAC2, PSMD12, SLC3A1, ITPKB, MAP2K2

Column: mmc8.xlsx-Data_S7_Curated_geneset_list-Unnamed_145
Genes (58): PPP2R5D, PPP2R5C, OR4X2, MAP2K2, TJP2, CACNG6, GM2A, NGFR, GNA12, BAD, LIFR, NELFE, PPP2R5E, ALG8, RPL18A, GMPPB, KCNJ6, ITGB1, TLR9, NDUFA7, NOTCH3, CXCR1, MLNR, PHF5A, SLC6A1, BCL2, HELZ2, RGS4, SCG3, EGFR, SLC3A2, OR5J2, GRK2, NDUFB10, CLIP1, IFITM1, FBXO6, PSMD13, SLCO1B3, SMPD1, RAF1, GPBAR1, PRKCZ, SFRP1, CIITA, ORC5, WNT4, PSMD7, CCL22, VPS37B, LTB4R2, SRP19, CENPO, MGAT2, NPFFR1, PSME1, DDOST, PDE10A

Column: mmc8.xlsx-Data_S7_Curated_geneset_list-Unnamed_146
Genes (57): ITGB3, TSLP, ENTPD6, LHB, RGS7, SRP54, PRNP, SMPD2, PDGFC, SEC13, FBXO4, NMUR2, ALG1L2, RGS18, SMAD3, CCR6, NDUFA8, OR1Q1, CENPU, PSMF1, PSME1, NDUFS8, CXCR2, PSME2, RPL19, ALG12, CCL25, SLC39A5, SLC6A3, DEFA1, MTERF1, RAP1A, PIAS1, RNF125, SLC4A1, KCNJ8, NCOA1, ADORA2B, GMPPA, CSGALNACT2, PAFAH1B1, RACGAP1, IL2RB, PPP2R5D, PPP3R1, PTEN, LSM10, GPR39, PDGFB, PSMD8, GPD1, CX3CR1, OR8D4, NOTCH4, IMPG2, OR4C13, IL22RA2

Column: mmc8.xlsx-Data_S7_Curated_geneset_list-Unnamed_147
Genes (58): CBLB, KIDINS220, PRELP, PDGFA, SYCP3, NPPA, OASL, SRSF9, CENPK, PSMD9, FSHR, SLC24A5, FFAR1, PDGFRA, NDUFC1, CCDC80, UBE2J1, CPSF7, CXCL10, ITPR1, CCR7, DEFA3, SLC4A2, B3GNT4, CACNG7, IL4, RAP1B, RPL21, DNAH3, PSME2, OR4C12, OR4X1, GPD2, MT2A, GUCY1A2, AGRN, SEC61A1, DGKA, MAGED1, VCL, ADRB1, PPP2R5E, PPP2R5C, NUP85, CNOT6, SRP68, ETS1, ENTPD2, KCNJ9, BRS3, SLC6A11, FBXO3, DGAT1, PPP2CA, PSPN, CYSLTR2, CXCL6, RGS12

Column: mmc8.xlsx-Data_S7_Curated_geneset_list-Unnamed_148
Genes (58): RNF4, PSMD6, DEFA4, GALNT14, XCL2, NR4A2, KCNQ2, SOCS1, SLC13A5, CBL, ACVRL1, SRP72, OR51V1, PPP2R5B, TIMM22, DPYSL5, GUCY1A1, SLC6A12, SLCO1B3, DSN1, FFAR3, PSMD10, CCR8, IL4R, MUC4, PPP2CB, RHO, RNMT, PABPN1, GNA13, NDUFC2, ENTPD5, PREX1, RPL22, TRPC7, SMAD4, GNAL, ADRB2, GMNN, SLC5A1, INSL3, KCNJ10, SSRP1, LSM2, PEX11A, ARHGAP5, CXCL11, LAT, LHCGR, ITPR2, GNB4, DGKB, MCM10, MAP2K4, CCN4, UQCR11, MX1, CHST12

Column: mmc8.xlsx-Data_S7_Curated_geneset_list-Unnamed_149
Genes (60): ARSJ, PTAFR, GH1, RNF6, STAB2, TAC1, PSMD11, DEFA5, ELL, GUCY1B1, ATF2, TRIB3, PCM1, PRIM1, SLC9A9, PSD, KLHL20, BCAR1, PPP2R1A, OR8D1, PLA2G4D, CHRM1, HTR4, FZD2, ADRB3, RNGTT, SERPINE1, OPN1SW, CXCL5, SLC18A2, UBA52, GORASP1, FFAR2, KCNJ11, ENTPD3, PAK6, NDUFS1, DGKG, SMAD2, EIF4G3, NDUFA6, SPRY3, MX2, ALG6, RANBP2, GREM2, RPL23A, HDAC3, CDH1, RXYLT1, SUPT4H1, GRB2, KISS1, OR6C65, SLC5A2, CENPT, KCNQ3, PDGFB, SRPRA, SELP

Column: mmc8.xlsx-Data_S7_Curated_geneset_list-Unnamed_150
Genes (59): H3-3A, NEDD4, SFRP5, DEFA6, SSR1, MAPK3, PPP2R1B, B9D2, MED31, OR8D2, RPL3, NUDT5, POTEM, SUMF1, SUPT5H, PRIM2, CCL4L1, GRK2, GRM1, MANEA, ANGPTL3, KCNJ12, MUC3A, SOCS3, BDKRB1, TACR2, PTGER1, MYD88, DGKH, RGMA, CCNH, PDGFRB, CENPH, RAC1, UGCG, PCNA, RUNX1, SLC5A3, GH2, OR6C68, KNG1, RPL24, IL5, CHRM2, KRAS, RPS27A, PSMD12, NDUFV3, H4C9, PRKACA, CCNC, XCL1, SLC18A3, UBE2S, SPHK2, ATP11C, NDUFV2, PAK1, HSPA9

Column: mmc8.xlsx-Data_S7_Curated_geneset_list-Unnamed_151
Genes (56): SSR2, TAC3, RPL26, PTGFR, UBA1, H3-3B, ACVR2B, NCAM1, PCNT, TAF1, VEGFD, OR8B4, PSMD13, JMJD7-PLA2G4B, PRKACA, PRKACB, RAF1, RHOA, RPL3L, UBE2L6, MED30, MBOAT7, SLC27A6, NDUFB6, TRPC7, RNF123, HTR5A, CYFIP1, BDKRB2, IKBKG, DEFB1, CXCL16, UBA52, OR1Q1, NPSR1, ENTPD1, EGF, PPP2R5D, KIF4B, EGFLAM, NDEL1, HSPD1, MED4, ADORA3, CX3CL1, PIK3CG, GRM2, H2AC14, KCNJ14, DPM3, SFRP4, SLC22A2, DGKQ, ZNF571, PRPF4, GALNT12

Column: mmc8.xlsx-Data_S7_Curated_geneset_list-Unnamed_152
Genes (59): OR9G4, PDGFRA, RAC1, HBEGF, PARD6G, GRM3, SLC5A5, GRHL1, SAA1, ANAPC5, CHRM4, KCNJ15, LHB, HRAS, ALG9, RAF1, TACR1, ST8SIA6, SNAP25, CRK, SSR3, RALA, OR7D2, FLVCR1, MED14, HTR6, SHC1, H2AC6, OR52E2, BUB1, RPL4, TAF4, OTUD5, SOCS7, CD55, GRB2, PRKACG, CEP72, RPL27, GRIN3A, CDT1, PAK5, PSME1, CXCL12, ZNF589, UBA7, NEDD4, PFAS, HBB, MAP4K3, RHOB, NDUFS4, EIF4E2, UBE2O, DEFB4A, MUC15, COX6B2, SRSF11, CERS4

Column: mmc8.xlsx-Data_S7_Curated_geneset_list-Unnamed_153
Genes (57): OR10A4, SEC13, CRKL, ACVR2A, PRKCSH, MED15, SLC6A1, SSR4, RHOC, RALB, COX4I2, NFKB2, TACR3, NT5C1B, CD274, KCNJ16, DGKA, RPL14, BUB1B, SLC39A3, PTK2, PTN, CHRM3, CD44, H2AC4, HBD, SOS1, EFTUD2, IL5RA, CFD, NPFFR1, RPL5, LHCGR, HRH1, MED21, GRM4, CERS2, TUSC3, SH3KBP1, NUP133, UBE2A, HTR7, SEH1L, OR52J3, P2RY12, RPL30, BRAF, PSME2, ARSJ, OXER1, NDUFB7, CCL5, TAF4B, PLA2G6, WNT1, GNB4, ANAPC7

Column: mmc8.xlsx-Data_S7_Curated_geneset_list-Unnamed_154
Genes (56): SNRNP40, SEMA6D, TBXA2R, SLC39A2, TRIM33, RUNX1T1, MAFA, NRAS, CDK5RAP2, H2AC18, OR4N4, NPS, RACGAP1, BLMH, DEFB103B, KIF18A, OR5D16, HRG, CCL3L3, UBE2B, SRGAP1, NUP155, PLBD1, GRM6, MAPK1, CCL16, MED23, RPL27A, CXCR5, CCND2, PSPH, APRT, TAF5, KCNK1, SLC6A2, PIK3R1, GRIN3B, RALGDS, ACVR1B, HBE1, DGKB, DNM1, CSGALNACT1, ITGB8, RPL6, GPX1, HTR2A, B3GALNT1, ANAPC11, STX1A, ACAA1, RPL23, NDUFV1, DRD1, ARSI, PLA2G2E

Column: mmc8.xlsx-Data_S7_Curated_geneset_list-Unnamed_155
Genes (55): MED17, UBE2D1, AGER, ART5, PRPS1, NDUFB8, PRKAR2B, SEMA6A, PGR, ISG15, GINS2, OR2Z1, RDX, RGS2, STXBP1, DDX23, TAF6, ARFGAP2, IL6, GRM7, MAPK1, NUP88, RAP1A, HBG2, PRPS1L1, TBP, WNT7A, MC1R, ACVR1, L1CAM, RPL7, LPCAT1, DGKG, RPL28, SLC2A8, TRH, IDH3G, CCL19, PJA1, DRD2, HTR2C, CDC42, HADHA, FGFR2, IKBKG, MAS1, KCNK2, H2AC20, OR4K1, PGAP1, SLC6A3, PDIA3, PYCR1, SMC1A, PLA2G10

Column: mmc8.xlsx-Data_S7_Curated_geneset_list-Unnamed_156
Genes (54): ONECUT3, CLN5, MED26, CPAP, RPL29, DGKH, PRPS2, PNPLA3, RPL7A, PXN, PPARA, VAMP2, CDC7, OAS1, RASGRF1, VEGFD, MAP4K4, RAB5B, DYNC1H1, NUP155, UBA52, ACTN2, OR10H5, CBLB, SHTN1, SLC40A1, MC2R, OR4D6, TRHR, NUP93, MAPK3, GSK3A, DRD3, UBE2D2, TAF9, HDAC1, RSF1, KCNK3, CCL20, HTR2B, SLC6A6, PIK3R2, F2, HRAS, ALDH18A1, NDUFS6, RPS6KA1, RNF25, PPAT, HADHB, GRM8, PF4V1, AP2S1, EDEM3

Column: mmc8.xlsx-Data_S7_Curated_geneset_list-Unnamed_157
Genes (55): RAB4A, CCL21, MC3R, AP2M1, NME7, RHOG, PLK1, RPS6KA2, CHST7, UBE2D3, XPO1, CDC45, DGKQ, H2BC13, FKTN, RPS6KA5, CALR, RPL31, TNFRSF13B, OAS2, CXCL1, EIF4A3, SPTBN4, SLC6A7, CENPN, HADH, DRD5, CYFIP2, RASGRF2, MED27, RPL8, NUP93, HK1, TRIO, KCNMB1, SOD1, F2R, P2RX6, CCND3, GSK3B, SLC44A4, PPARD, HDAC2, ARSH, NDUFB9, OR5A1, SYN1, CRISPLD2, MAPK7, TAF10, BLNK, WNT7B, SQOR, DYNC1I1, OR2L13
